Gene lists read by software from the paper's tables and supplementary files (Rummagene). Names were converted to human gene symbols, whatever the organism studied; row order is not kept.

Genes (136): BID, TUBA3C, BAX, GADD45B, LMNA, TNFRSF10A, CASP8, PARP4, MAPK1, CTSK, MAPK8, DIABLO, TNF, TUBA1B, CASP12, ACTB, EIF2AK3, TUBA4A, GADD45G, CTSS, RELA, DAXX, TRAF2, ITPR1, HTRA2, PIK3CD, JUN, AIFM1, TNFRSF1A, TNFRSF10B, IKBKG, FASLG, BCL2L11, PARP3, MAPK9, TNFSF10, BCL2L1, NRAS, IKBKB, MAP2K2, PIK3CB, ENDOG, RIPK1, NFKBIA, ITPR3, BAD, NFKB1, CFLAR, CHUK, ATM, IL3, BIRC2, CASP6, HRK, ATF4, PDPK1, APAF1, TP53AIP1, TRAF1, PIK3R2, TUBA3D, GADD45A, GZMB, DDIT3, BAK1, FAS, MCL1, PIK3R3, BBC3, XIAP, CTSO, TUBA3E, MAPK3, MAP3K14, CAPN2, HRAS, CASP9, CYCS, ERN1, ITPR2, CTSB, DFFB, SEPTIN4, PIDD1, CTSH, NTRK1, BIRC3, SPTAN1, PARP1, PMAIP1, PARP2, EIF2S1, CASP3, CTSF, IL3RA, BCL2, PRF1, AKT3, CAPN1, DAB2IP, BCL2A1, SPTA1, DFFA, ACTG1, CTSL, FOS, KRAS, PIK3R1, NGF, LMNB2, TUBAL3, TRADD, CSF2RB, BIRC5, PTPN13, CTSV, RAF1, AKT1, TUBA8, CASP2, CASP10, CTSZ, MAP3K5, MAP2K1, TUBA1A, CTSD, PIK3CA, MAPK10, FADD, TUBA1C, TP53, CTSW, LMNB1, CTSC, CASP7, AKT2
Column: 12864_2021_8126_MOESM3_ESM.xlsx-Apoptosis-Apoptosis

Genes (148): CDK2, MTOR, MUC2, BRAF, E2F3, MAP2K2, EGF, NRAS, GRB2, LEF1, FZD7, ARAF, DVL1, PIK3R3, FGF5, FGF16, ERBB2, GADD45B, WNT9A, FZD9, FZD4, TGFB3, CSNK1A1L, FGF7, SHC2, HGF, WNT8B, BAK1, WNT6, SOS2, RB1, KRAS, RXRG, FGF17, SMAD3, WNT5B, CTNNA3, TCF7L2, REG4, FRAT1, FZD8, WNT10B, RAF1, PIK3R2, TGFBR2, FRAT2, PIK3CD, LRP6, GAB1, SOS1, FGF9, CCND1, CDX2, APC, ABCB1, SHC1, JUP, CTNNB1, EGFR, FGF23, CDKN2B, MET, FGF6, CTNNA1, FGF10, SMAD2, E2F1, FGF19, FGF2, WNT11, CTNNA2, WNT8A, AXIN1, TCF7L1, LRP5, FZD5, FGF4, FGF21, WNT4, RPS6KB1, FZD6, WNT3A, WNT7B, RARB, WNT1, PIK3CB, DDB2, CDKN1A, WNT2B, TCF7, BCL2, FGF3, CDH1, FGF22, FGF8, FGF20, AKT2, WNT5A, CCNE2, PIK3R1, HRAS, MAP2K1, RXRB, SHH, FGF18, WNT2, WNT10A, MAPK3, SHC4, TGFB2, DVL3, MYC, TP53, FZD1, DVL2, SHC3, E2F2, FZD3, WNT9B, GADD45G, AKT3, POLK, CDH17, PIK3CA, CCNE1, TERT, WNT16, TGFBR1, GSK3B, WNT7A, FZD10, FGFR2, FGF1, FZD2, AXIN2, RXRA, AKT1, WNT3, SMAD4, TGFB1, CDKN1B, APC2, GADD45A, CSNK1A1, BAX, RPS6KB2, MLH1, MAPK1
Column: 12864_2021_8126_MOESM3_ESM.xlsx-GastricCancer-Gastric_Cancer

Genes (149): COX8A, NDUFB8, AKT1, COX6B2, COX7B, NR1H3, NDUFB7, MAP3K11, IKBKB, CXCL8, NDUFB10, PRKAB1, NDUFB6, UQCR10, NDUFA2, MLX, UQCRQ, IL1A, UQCRHL, COX7C, MT-CO3, COX6A2, PKLR, MLXIPL, COX4I2, CASP8, NDUFV1, ADIPOQ, NDUFA5, IL1B, FASLG, UQCRC2, NDUFA11, PRKAG3, COX5B, MAPK8, PIK3CB, NDUFB1, IRS2, NDUFAB1, FAS, NDUFB5, IRS1, NDUFB2, INSR, COX5A, COX6C, TNF, COX7A2, CYCS, CYC1, CASP7, PRKAB2, NDUFS2, NDUFA6, ERN1, UQCRFS1, UQCRH, NDUFB3, NDUFS4, SDHB, NDUFS8, ATF4, PIK3R2, BCL2L11, SREBF1, PRKAG1, MAPK9, INS, NDUFA12, NDUFA7, DDIT3, CEBPA, SDHA, NDUFA8, NDUFA13, PPARA, MT-CO2, SDHC, PIK3CA, NDUFC1, MAP3K5, PRKAA2, COXFA4, IL6R, JUN, RXRA, PRKAA1, UQCRB, NDUFS5, EIF2S1, RAC1, NDUFA3, NDUFS3, NDUFS1, MT-CYB, CASP3, CDC42, ITCH, UQCRC1, NDUFC2, NDUFC2-KCTD14, NDUFS7, PIK3R1, UQCR11, TGFB1, ADIPOR1, COX7A2L, MAPK10, LEP, NDUFV3, EIF2AK3, XBP1, COX8C, RELA, AKT3, COXFA4L2, MLXIP, MT-CO1, CYP2E1, COX6A1, SDHD, AKT2, NDUFB11, NDUFV2, NDUFB9, ADIPOR2, COX6B1, COX7B2, NDUFB4, COX7A1, GSK3A, PIK3CD, NDUFA9, BID, NDUFA10, LEPR, TRAF2, NDUFS6, IL6, PIK3R3, TNFRSF1A, GSK3B, BAX, NDUFA1, COX4I1, NFKB1, SOCS3, PRKAG2
Column: 12864_2021_8126_MOESM3_ESM.xlsx-NAFLD-Non-alcoholic_fatty_liver_disease_NAFLD; 12864_2021_8126_MOESM1_ESM.xlsx-NAFLD-Unnamed_1

Genes (154): LAMTOR2, FZD2, RPTOR, WNT10B, ULK2, DVL2, MIOS, DDIT4, MAPK1, ATP6V1C1, AKT1, LPIN3, WNT9B, KRAS, ATP6V1G1, GSK3B, WDR59, LAMTOR4, ATP6V1C2, SGK1, SESN2, RPS6KA2, STRADA, PDPK1, WNT2B, CLIP1, SEC13, AKT1S1, LAMTOR5, FNIP2, IKBKB, RRAGB, ATP6V1E2, IGF1R, STK11, SKP2, WNT2, SLC7A5, ATP6V1G2, PRKCA, HRAS, WNT7B, WNT8B, FZD10, RRAGA, LAMTOR1, IGF1, CAB39, RPS6KA1, FZD3, PRKCG, CAB39L, NPRL2, FNIP1, EIF4E, ATP6V1F, ATP6V1B2, FZD1, LAMTOR3, DVL3, WNT3A, FZD8, NRAS, BRAF, STRADB, SEH1L, WNT6, RPS6KB1, WNT1, WNT5A, WNT11, PRKAA2, WDR24, RICTOR, RAF1, PIK3CD, LPIN2, RPS6KA3, RRAGC, RPS6KA6, SLC3A2, PIK3R3, ATP6V1E1, NPRL3, EIF4B, RPS6KB2, TSC1, PRKAA1, WNT16, ATP6V1B1, FLCN, INS, LRP6, EIF4EBP1, RRAGD, AKT3, MAP2K1, LRP5, DEPTOR, ULK1, GRB10, RHEB, DVL1, ATP6V1G3, EIF4E2, RHOA, FZD7, WNT3, MAPKAP1, PRKCB, FZD4, WNT10A, TTI1, MLST8, PIK3R1, ATP6V1D, PIK3CB, MAPK3, SOS2, LPIN1, AKT2, WNT8A, IRS1, GRB2, ATP6V1A, CASTOR2, MTOR, TELO2, WNT5B, WNT7A, PIK3CA, WNT4, FZD6, PTEN, FZD5, CHUK, MAP2K2, TBC1D7, TNFRSF1A, RNF152, PRR5, WNT9A, SOS1, ATP6V1H, FZD9, INSR, PIK3R2, DEPDC5, CASTOR1, RPS6, TNF, TSC2, SLC38A9, EIF4E1B
Column: 12864_2021_8126_MOESM3_ESM.xlsx-M-TOR-mTOR_signaling_pathway

Genes (167): SMARCD1, FRAT2, WNT8A, PTEN, BAD, SMARCA4, APC2, GADD45B, IGF1R, HMOX1, TP53, PIK3R3, SHC3, SMARCD3, FZD4, CSNK1A1L, SMARCA2, PLCG2, TGFB2, PLCG1, PIK3CD, GSTM4, MTOR, TGFB3, AKT3, SMARCC1, BCL2L1, AKT1, FZD3, GSK3B, CSNK1A1, GSTP1, GSTA3, WNT5B, TCF7L1, FZD2, PIK3R1, ARID1A, WNT6, GSTT1, DDB2, TCF7L2, GSTA4, GSTM3, PRKCA, GRB2, WNT3A, MGST2, E2F3, MAP2K2, LEF1, POLK, WNT7B, GSTM5, MAPK1, SOS2, TGFB1, WNT10B, GADD45G, SMARCD2, WNT7A, HGF, GSTA5, WNT5A, APC, GAB1, GSTT2B, IGF2, GSTA2, FZD9, NQO1, NFE2L2, WNT2, AKT2, BRD7, ACTG1, AXIN2, FZD7, EGFR, CDKN2A, MET, SHC2, CTNNB1, FRAT1, PIK3CA, PRKCB, SMARCE1, WNT4, PIK3CB, ARID2, GSTA1, DPF3, DPF1, CDK4, FZD6, KEAP1, SHC1, GSTO2, TXNRD2, ACTL6A, LRP6, MAPK3, ACTB, WNT8B, WNT10A, TXNRD3, RPS6KB2, FZD10, TERT, DVL3, TGFA, ARID1B, WNT9B, FZD1, WNT1, RPS6KB1, WNT3, SMAD2, NRAS, TGFBR1, SOS1, BAX, FZD8, SMAD3, GSTM2, GSTM1, TGFBR2, SMARCB1, ACTL6B, SHC4, RAF1, PBRM1, TCF7, AXIN1, WNT16, SMARCC2, TXNRD1, CCND1, GSTO1, BAK1, KRAS, ARAF, CDK6, DVL1, GADD45A, WNT9A, DVL2, CDKN1A, RB1, PIK3R2, ELK1, E2F1, PRKCG, LRP5, E2F2, MYC, WNT11, MAP2K1, WNT2B, BRAF, FZD5, HRAS, MGST1, MGST3, PHF10, SMAD4, GSTT2
Column: 12864_2021_8126_MOESM3_ESM.xlsx-HepatocellularCarcinoma-Hepatocellular_carcinoma

Genes (202): REL, H2BC7, RBPJ, HDAC5, HNRNPK, UBR4, CREB3L1, HDAC6, MDM2, CCND3, CREB3L3, IKBKG, H4C9, H2BC17, NFKBIA, H2BC6, SNW1, RB1, CDK2, CCNE2, GTF2H4, SP100, GTF2E1, SCRIB, CHD4, H2BC15, GTF2A2, CCND2, IRF9, SCIN, CCNA2, VAC14, NRAS, CREB3L2, HDAC4, PIK3CB, ACTN1, CREB3L4, TRADD, GTF2A1L, PKM, HDAC2, YWHAQ, DDB1, NFKB1, RBPJL, H2BW2, H2BK1, CREBBP, CDK4, RAC1, TBP, CDKN1A, H2BC4, DDX3X, CREB1, H2BC12L, CASP8, H2BC8, YWHAH, CDK1, H2BC1, YWHAE, SRC, H2BC3, GTF2H1, C3, LYN, TP53, ATF4, STAT3, H2BC5, HDAC8, HLA-E, YWHAZ, DLG1, HLA-B, KAT2B, H2BC14, EIF2AK2, RANBP1, TRAF2, H2BC21, GTF2B, BAX, VDAC3, HDAC7, IRF7, PXN, TRAF3, HLA-A, PSMC1, CDC42, CASP3, SRF, HLA-G, GSN, PRKACA, HRAS, PIK3CD, H4C13, H2BC10, GTF2A1, ATF2, EGR2, PIK3R3, TRAF5, YWHAG, DNAJA3, KAT2A, CCNE1, H4C7, H4C3, ACTN4, USP7, EGR3, HDAC10, CCR3, PIK3R1, H2BC13, HLA-C, PIK3CA, HDAC3, H2BW1, HDAC11, MAD1L1, H4C15, H4C6, GTF2H2C_2, YWHAB, TBPL1, GTF2H2, ATP6V0D1, SKP2, GTF2H2C, CREB3, CDKN2A, CREB5, MAPK3, H2BC12, STAT5B, CCR4, EP300, KRAS, HDAC9, H2BC11, PMAIP1, MAPKAPK2, HDAC1, JAK3, HLA-F, CDK6, SYK, H4C11, RHOA, H2BC26, CCND1, TBPL2, PRKACG, H2BC9, BAK1, CCR8, TRAF1, CCR5, H4C8, CHEK1, ATP6V0D2, H4C4, JUN, RELA, PRKACB, NFKB2, LTBR, H4C12, UBE3A, GTF2H3, H4C2, JAK1, RBL1, CCNA1, MRPS18B, RASA2, SND1, H4C1, CDKN1B, IRF3, H4C14, CDKN2B, CDC20, STAT5A, H4C5, GTF2E2, POLB, RBL2, H2BC18, IL6ST, GRB2, BAD, MAPK1, ATF6B, PIK3R2, HPN
Column: 12864_2021_8126_MOESM3_ESM.xlsx-ViralCarcinogenesis-Viral_carcinogenesis

Genes (202): CTNNB1, SMO, RPS6KB2, TP53, VAV2, WNT8A, HSPG2, WNT3A, KDR, AKT2, PLAUR, NUDT16L1, HCLS1, HSPB2, VTN, FZD7, ITPR1, WNT2, PIK3CD, TNF, DCN, CASP3, FAS, CTSL, PRKACG, ITGA5, GPC1, FZD10, IGF1, STAT3, MRAS, MAPK12, FZD4, IGF2, MAPK3, WNT11, PRKACA, CD44, PPP1CC, WNT8B, MAPK1, TWIST2, PPP1CB, FZD3, CAMK2A, DROSHA, THBS1, WNT2B, PLAU, IL12B, TWIST1, RPS6, SHH, AKT3, MET, TIMP3, SDC1, FZD9, FZD6, ERBB3, TGFB2, PLCE1, ARHGEF12, PIK3R3, PTPN11, IGF1R, PTPN6, LUM, GRB2, PTCH1, MAPK13, PPP1R12C, WNT7A, HPSE, TFAP4, PAK1, MAP2K1, CDKN1A, WNT10A, MAP2K2, WNT9A, FZD2, MAPK11, RAC1, SDC2, PIK3R2, TLR2, KRAS, PTK2, MMP2, SMAD2, CCND1, FZD8, ERBB2, PDCD4, MTOR, PPP1CA, FN1, ACTB, TGFB1, EIF4B, RHOA, SOS2, SDC4, RRAS, AKT1, FASLG, VAV3, IQGAP1, ANK3, SRC, CAMK2B, ANK2, PRKCG, ELK1, RPS6KB1, HPSE2, RAF1, PIK3CA, SOS1, COL1A1, WNT1, HIF1A, EZR, RDX, PPP1R12B, EGFR, WNT16, PIK3R1, WNT6, WNT7B, NRAS, GAB1, GPC3, ITGB5, PRKACB, HGF, PDPK1, ANK1, ARAF, ITPR2, HBEGF, PRKCB, SLC9A1, PPP1R12A, PIK3CB, CAMK2G, CTTN, ITPR3, DDX5, VAV1, MYC, TLR4, WNT5A, CDC42, COL1A2, WNT10B, FLNC, ITGB1, FLNA, WNT9B, FZD1, ITGB3, WNT3, PLCG1, BRAF, NANOG, PXN, VEGFA, CAV2, CAMK2D, ROCK1, FGF2, ITGAV, ITGA2, ARHGEF1, CD63, MSN, CAV3, FLNB, RRAS2, PRKCA, CAV1, WNT5B, MAPK14, NANOGP8, TIAM1, IHH, FZD5, MDM2, FRS2, HRAS, CBL, ERBB4, WNT4, HOXD10, FGFR1, MMP9, PLCG2, ESR1, ACTG1, ROCK2
Column: 12864_2021_8126_MOESM3_ESM.xlsx-ProteoglycansInCancer-Proteoglycans_in_cancer

Genes (210): VAV3, INSR, GNAO1, VAV1, KRAS, ACTG1, VEGFB, FGF6, GNAQ, PFN1, PARD3, ADCY2, HRAS, FGFR3, ANGPT1, FGF8, CALML5, ITGB1, EPHA2, RALGDS, AKT2, RAPGEF5, GNAI2, MAPK3, FGF21, PRKCG, ANGPT2, CDC42, PLCB3, MAGI2, LAT, FGFR4, NRAS, PRKCI, EGFR, RAF1, KRIT1, SIPA1, NGFR, VEGFC, APBB1IP, LPAR2, MAPK14, PLCB1, PRKD3, PARD6G, PLCG1, MAP2K2, PARD6A, FGF23, CALM3, TIAM1, FGF3, MAPK12, ITGB2, FARP2, ACTB, BCAR1, PIK3CD, MAP2K3, NGF, EFNA4, ADORA2A, RAP1GAP, TEK, RAPGEF4, PLCE1, EGF, RAC3, ANGPT4, MET, ITGA2B, ARAP3, RAC1, CDH1, KITLG, CSF1R, EFNA1, RGS14, ADCY6, INS, RAC2, DRD2, PRKCA, TLN1, CALML6, GNAI1, FGF18, F2RL3, MRAS, FPR1, PIK3R3, EFNA5, KIT, PDGFA, PFN2, CRKL, GNAS, RRAS, LPAR1, PIK3CB, MAPK11, LCP2, RAPGEF3, MAP2K1, RALA, PIK3R1, PLCB4, SRC, FGFR1, ENAH, RASGRP3, FGF9, FLT4, GRIN2B, ITGAM, IGF1, PIK3CA, FGF10, FLT1, FGFR2, CALM2, CRK, F2R, PARD6B, PRKCB, LPAR4, VASP, AKT3, ADCY9, PFN4, EFNA3, ADCY1, ADCY8, LPAR3, CNR1, GRIN2A, PDGFRA, FGF4, CSF1, FGF17, RAPGEF2, SIPA1L2, ADORA2B, RAP1A, FGF2, RHOA, PDGFRB, FGF22, TLN2, MAGI3, FYB1, FGF7, GNAI3, MAGI1, IGF1R, VEGFA, RALB, MAPK1, FGF1, FGF16, AFDN, PRKD2, SIPA1L3, ID1, RAPGEF6, PDGFB, PGF, FGF20, ADCY4, PFN3, GRIN1, PDGFD, PDGFC, CALML3, ADCY5, P2RY1, PRKD1, EFNA2, RASSF5, LPAR5, MAP2K6, PIK3R2, CALML4, THBS1, RAP1B, DOCK4, HGF, ADCY3, RASGRP2, RAPGEF1, FGF19, ITGB3, EVL, FGF5, MAPK13, ADCY7, CALM1, ITGAL, VEGFD, PLCB2, VAV2, SIPA1L1, BRAF, SKAP1, KDR, CTNND1, CTNNB1, PRKCZ, AKT1
Column: 12864_2021_8126_MOESM3_ESM.xlsx-RAP1signaling-Rap1_signaling_pathway

Genes (873): PAK3, ISLR, ARRB1, BCAN, PDPK1, GABRB3, CDC37L1, GP9, PTPN18, TEX264, FGF5, COL16A1, HRAS, ATP6V1B2, PAK1, FLRT3, ALB, ADAM10, THEM4, MARCO, CILP, IGF1, COL7A1, RAC1, AXL, PECAM1, DAG1, LEFTY2, ABI2, BCAR1, ARRB2, NGF, ITGA1, BRK1, LAMB2, RICTOR, ARF6, ACAN, RANBP9, ATP6V1A, WASF2, STXBP2, ELK1, FGFRL1, COL18A1, COL28A1, CRKL, FLNA, IGLL5, CTNND1, RPS6KA1, HNRNPA1, ITPR3, ABHD6, DGKQ, KDR, MATN1, TRIB3, ITGA3, FGF19, ATP6V0C, VAV2, TRPC6, DDR2, COL11A2, GP6, ITGAD, MEF2C, ABCC4, FLRT2, NCBP1, NCSTN, CHEK1, FGFR2, RAF1, FGFBP1, CACNB4, NCK2, MMP7, CBL, PLCG1, BTC, ERBB4, GNG3, GNB2, GNAQ, PDGFB, GNAI1, GNB4, COL5A1, PCSK5, MAPK12, APOL1, TGFB3, MMP9, ROCK1, ITGAE, COL5A2, STAT6, DSPP, CTNNB1, F2R, FLT3LG, EGFR, MAPKAP1, MMP19, NCBP2, THPO, SDC2, PPIA, GNA11, LEP, PPP2CA, RALA, DNM1, ITPR1, GNG13, ATP6V0A1, CHID1, LRP4, ADAM12, COL23A1, PIK3R4, CD36, APLP2, GAS6, KRAS, SCARA5, MSR1, GTPBP2, FGF20, POLR2H, APBB1IP, ATP6V1C1, CYFIP1, VTN, DUSP4, CLTA, ALDOA, LOX, COL4A1, TBXA2R, PIK3CA, DGKK, CDK5R1, THBS1, ARHGEF7, SDC3, WWOX, GNB1, NRAS, GFRA1, NCKAP1, APH1A, GGA3, PTPRK, TNR, SPCS3, VRK3, SH3GL2, KL, SDC4, ERBIN, STAT5B, BRPF3, LAMP2, CD47, JCHAIN, ADRA2A, TIAL1, PTK2, SHC1, VAV1, ICAM1, HNRNPM, GNAI3, SPHK1, ITGB3, DNAL4, APOB, PRKCD, AP2S1, AMBP, COL4A5, CRK, NELFB, PCSK6, OLA1, ITGB8, TOR4A, APOOL, RAB4A, FGFR1, POLR2G, SPRED1, MMP10, COL9A1, FCER1G, CALM1, DOCK1, ATP6V0A4, GABRA1, PPBP, FGFR3, SPP2, COL1A1, SELP, GRB2, VEGFB, COL14A1, COL9A3, LAMC1, STUB1, POLR2E, MKNK1, GNG5, TIAM1, IGF1R, RBFOX2, ADRA2B, RPS6KA3, LGALS3BP, KLB, PIK3R2, PF4, GTF2F1, PTPN6, BGN, PTBP1, WDR1, PCDH7, SOD1, ITCH, VEGFD, PLG, LOXL3, GFRA2, TNN, ABHD12, ITGA11, CTSW, FES, TNXB, VAV3, PPP2R5D, MMP2, SCARB1, ITPR2, NRG3, NCK1, PIK3CB, MAP2K1, PTPN11, GTF2F2, TIA1, RIT2, HGS, PDGFA, YWHAZ, SERPINA1, NCKAP1L, GNAI2, PSEN1, AKT2, RAP1B, TIMP3, HSPH1, CACNA1H, ARTN, PTPRO, ATP6V0D2, CACNA1S, MPL, TRPC7, DGKH, NTN4, NRP2, SAA1, PAK2, LOXL2, SEC11A, COL5A3, NTF3, CYRIB, PCOLCE, CACNB3, DGKI, TEC, PLA2G7, WWP1, GAB1, RHOA, CALU, ITGAM, CYFIP2, FBN1, NTRK3, MUC20, CSN2, F2RL3, TMPRSS6, FGF3, TCIRG1, SCGB3A2, ICAM2, ASPN, ACTN1, CTSS, DIAPH1, PLCG2, ITGA7, GNG12, COLEC11, CACNA1D, POLR2D, STXBP3, PTPN3, TLL1, GNB3, SDC1, SPRY1, SHC3, CD44, APP, FGF23, PXN, THBS2, DOCK7, MAPK1, CLEC3B, RNF41, MXD4, IRS2, ATF1, MAPKAPK3, PRKCQ, ATP6V1G3, PSENEN, PLA2G4A, PDGFD, FRS3, EGF, AHSG, CFL1, MMP13, CD9, DDR1, GFRA4, RAPGEF3, GALNT3, CXCL12, LYN, RAPGEF1, HGFAC, BAIAP2, HBEGF, FERMT3, COLEC12, SERPINF2, FGG, SSC5D, ITGA5, ENDOD1, S100B, RAB27B, MUSK, GCG, ATP6V0D1, HGF, ADAM9, MEF2A, HP, PGF, CD109, SHB, CAV1, YES1, MAPK13, TRAPPC4, GP1BA, LAMC2, FGB, ICAM4, HRG, PDGFRA, MAPK3, DAGLA, MATN3, PDGFC, STAT3, COL8A2, RIT1, ITGB4, TLL2, ELMO2, ITGA9, BCHE, DST, STAT5A, LOXL1, LCP2, MMP11, PTPN1, NTF4, COL11A1, DCN, ATP6V1E1, DGKD, CLTC, GP1BB, FYN, HSP90AA1, HPX, COL3A1, FGF22, FAM3C, MEMO1, MAPK14, RAC2, PIK3R3, CTSV, MMP3, LCK, TLN1, GNG8, IGL, LAMB1, MAGED2, GNG2, FGF17, CDC37, PRSS2, SOCS1, COL6A5, FGF6, STX4, SH3KBP1, ESR1, GNB5, GNGT2, GH1, APOH, COL15A1, ABI1, TMSB4X, ITGB6, AP2A1, PRNP, SPCS1, COL4A2, LAMB3, ITGA2B, MATN4, PGR, SELENOP, AP2M1, BAX, UBB, WASF3, YWHAB, SYTL4, FGF2, PRR5, VEGFC, ATP6V0A2, JAK2, GABRQ, ERBB3, CACNA1G, COL21A1, ERBB2, GNG7, SPARC, TIMP1, P2RY1, COL24A1, MAPK7, TTR, CREB1, DNM3, KNG1, ITGB5, POLR2J, FRS2, ATP6V0E1, GNAT3, ROCK2, GRIN2B, SH3GL1, SH2B2, MMRN1, VCAN, MST1R, ELMO1, ATP6V1E2, MET, ORM2, HPR, EPS15L1, HAPLN1, CLU, COL17A1, COL13A1, RANBP10, UCN, COL22A1, ITGA8, ICAM3, HBA1, IRS4, TMX3, SHC2, VCL, FGF10, STAM2, DUSP7, BDNF, USP8, MANF, GRB7, NRG1, KIT, LAMA2, YAP1, DGKG, BSG, STMN1, PTPRU, ITIH3, PCYOX1L, ADRA2C, HSPG2, GP5, PSEN2, LY6G6F, PHYKPL, PLAT, DUSP6, HSP90B1, TGFB1, LRIG1, ICAM5, SPINT1, CRHR2, FMOD, DAGLB, DUSP3, THBS3, PIK3R1, MAP2K2, NRTN, PIK3R5, PDPN, ESRP2, GNA13, MAPKAPK2, FGF1, KIDINS220, CDC42, PTPRJ, MST1, FGA, BRAF, POLR2F, FGFR4, CASK, NEDD4, CTSB, AP2A2, F5, LAMC3, P2RY12, MMP14, RHOB, SRGN, GNG11, SCARF1, ITGB7, NCOR1, PRKCZ, ORM1, ITGA6, PLEC, HBB, ATP6V1F, FGFBP3, PFN1, COL12A1, SERPINA4, CDK5, PTPN2, JAM3, PIK3R6, COL19A1, IGH, SH2B3, COL6A2, GNA15, STAT1, IGF2, COL8A1, TNC, NOS3, COL2A1, PIK3CG, CFD, FGFBP2, GNA14, QSOX1, MAP2K5, FGF9, MMP15, DMP1, MAPK11, SCCPDH, PRKCB, CTSK, ITGB1, GRAP2, SYK, MMP20, SRC, ITGA10, NCAN, MATK, FGF8, TNS3, ITGAX, AKT3, INS, CUL5, PTK2B, STAM, SPRY2, F8, ACTN2, ATP6V1H, FGF4, CACNB2, TF, CAP1, ATP6V0B, ELANE, CYB5R1, ATP6V1D, MBOAT4, AGRN, LAMA4, POLR2A, TAGLN2, DMD, SOCS6, SPP1, GNGT1, BMP1, MMP1, RALGDS, IBSP, COL25A1, LAT, SH3GL3, CDH5, SERPINE1, PCSK1, FLT3, ANOS1, AKT1, MLST8, EPGN, DOCK3, LHFPL2, TUBA4A, F2RL2, COL4A4, GFAP, THBS4, ITGA2, GABRB2, TLR9, SEC11C, FLT4, COL10A1, MMP8, COL1A2, PHACTR2, TGFA, HNRNPF, PPP2CB, RARRES2, CSK, PROS1, DGKA, COL4A6, FER, KLF4, SPINT2, FGF18, HSPB1, PXDN, RPS27A, LUM, FN1, ATP6V0E2, MMP12, VTI1B, CD163, PSPN, CMA1, NRXN1, DNM2, AP2B1, ADCYAP1R1, COL4A3, PDGFRB, MADCAM1, PRKCH, COMP, PRKACG, GNG4, COL6A1, LAMA5, MTOR, FGF7, ESRP1, RPS6KA5, HPN, MGLL, KITLG, A1BG, TRPC3, CACNA1C, JUP, ST8SIA2, LRP1, NHLRC2, APOE, NCF1, PRKCG, CALR, F11R, GDNF, PRKCE, GAB2, ACTN4, CYBB, PSAP, RASA1, ITGA4, SPCS2, NCF2, TNS4, PRKACB, GABRG3, RPS6KA2, PPP2R1A, NTRK2, PIK3C3, COL27A1, SPRED2, RAB4B, CTNNA1, ADAM17, GABRG2, PRKCA, WASF1, LAMA3, TGFB2, A2M, CD63, ATP6V1B1, CTSD, HSPA5, AHCYL1, SOS1, VWF, HYOU1, GABRB1, COL6A3, COL20A1, NRG2, TAB2, LAMA1, VCAM1, ITGAL, POLR2K, RASGRP2, PPP2R1B, CACNB1, SERPINA3, F13A1, ITIH4, RAP1A, ADAP1, SH2D2A, RAPGEF4, DGKB, LOXL4, IRS1, ECM1, RHOG, ST8SIA4, FURIN, POLR2L, RASGRP1, GNG10, UBC, COL6A6, EPN1, PRKACA, PLEK, VEGFA, CLEC1B, ATP6V1C2, ATP6AP1, HABP4, NCAM1, GNA12, ADORA2A, CDH1, ACHE, CNTN2, NRP1, APOA1, GRAP, FLRT1, CD151, RALB, DGKE, EPS15, POLR2C, UBA52, F2, INSR, SERPING1, NTRK1, EREG, COL9A2, MASP1, ITGAV, POLR2B, TTN, STAB2, ATP6V1G1, APH1B, CYBA, FTL, PDE3B, CTSL, NRG4, PAG1, ATP6V1G2, ADCYAP1, DGKZ, PTPRS, PTK6, NCF4, COL26A1, POLR2I, GRB10, JAM2, FLT1, ITGB2, STAB1, AREG, GHRL, PTPN12, FGF16, HNRNPH1, SCG3, FTH1, ANXA5, CACNA1I, DLG4
Column: 12864_2021_8126_MOESM4_ESM.xlsx-AllpathCollected-1392REACTOMEAllPathexeptSignalTransduction_and_DevelopmentalBiol; 12864_2021_8126_MOESM4_ESM.xlsx-AllpathCollected-955REACTOMENoRepeatsAllPathExeptSignalTransductionandDevelopmentalBiol
Caption: and REACTOME pathway analyzer, which are integrated into the STRING computer tool (software) (https://string-db.org [2**4**)  Additional file 4. REACTOME pathway analyses of the BATLAS white marker-genes (21 genes). Excel working sheets (.xlsx) show the annotated proteins for the enriched pathways based on REACTOME database

Genes (53): COL6A6, PDGFRA, STAT5A, BCAR1, SPP1, COL4A5, PIK3R2, PDGFC, COL4A4, CRK, COL4A2, COL9A1, NRAS, COL4A1, RASA1, KRAS, COL6A3, PTPN12, STAT3, PIK3CA, PIK3CB, COL6A2, STAT1, CRKL, SOS1, COL6A1, COL4A3, GRB2, SRC, GRB7, RAPGEF1, FURIN, PTPN11, COL9A2, PDGFRB, PDGFD, NCK2, COL6A5, HRAS, STAT6, STAT5B, PDGFB, PDGFA, THBS1, THBS3, NCK1, THBS4, PLG, THBS2, PIK3R1, PLAT, COL9A3, PLCG1
Column: 12864_2021_8126_MOESM4_ESM.xlsx-SignalingByPDGF-Signaling_by_PDGF

Genes (19): SCGB3A2, MASP1, MSR1, SCARA5, APOA1, APOE, FTH1, COL3A1, COL4A2, CALR, COLEC12, HSP90B1, COL4A1, MARCO, COL1A2, APOB, COLEC11, COL1A1, FTL
Column: 12864_2021_8126_MOESM4_ESM.xlsx-ScavangingByClassAReceptors-Scavenging_by_Class_A_Receptors

Genes (19): ACHE, BCHE, UCN, SEC11A, GHRL, LEP, SPCS3, IGF1, KLF4, PLA2G7, MBOAT4, INS, CRHR2, GH1, SPCS2, PCSK1, GCG, SEC11C, SPCS1
Column: 12864_2021_8126_MOESM4_ESM.xlsx-SynthSecrDeacyOfGherlin-Synthesis_secretion_and_deacylation_of_Ghrelin

Genes (40): COL9A1, COL16A1, MMP20, MMP7, COL17A1, PHYKPL, MMP12, MMP9, COL12A1, PRSS2, MMP14, CTSB, ELANE, ADAM10, MMP15, MMP2, MMP3, CTSK, COL13A1, TMPRSS6, MMP11, ADAM17, MMP1, FURIN, COL9A3, COL25A1, COL23A1, COL14A1, COL19A1, COL26A1, MMP8, COL9A2, CTSD, MMP10, MMP13, COL15A1, COL18A1, MMP19, ADAM9, CTSL
Column: 12864_2021_8126_MOESM4_ESM.xlsx-CollageneDegr-Collagen_degradation

Genes (57): COL11A1, COL5A1, COL4A1, CTSS, DST, COL6A6, COL27A1, COL7A1, LOXL3, LAMC2, COL9A1, COL6A2, COL4A4, COL11A2, COL10A1, COL2A1, TLL2, LAMB3, COL6A3, COL9A3, COL1A1, COL5A2, COL1A2, COL6A1, MMP13, LOXL4, COL6A5, MMP3, MMP7, LOXL2, COL15A1, MMP9, CD151, COL18A1, ITGA6, LOXL1, COL5A3, BMP1, ITGB4, COL4A2, PXDN, PCOLCE, LAMA3, CTSL, COL4A5, MMP20, LOX, COL8A1, COL3A1, COL8A2, COL24A1, COL9A2, PLEC, CTSV, COL4A3, TLL1, CTSB
Column: 12864_2021_8126_MOESM4_ESM.xlsx-AssemblyOfCollageneFibrils-Assembly_of_collagen_fibrils_and_other_multimeric_structures

Genes (52): IGF1R, FGF7, FGF2, FGF18, PDE3B, KL, FGF16, FGF5, FGFR2, FLT3, GAB1, FGF4, FGF17, HRAS, FGF1, KRAS, IRS4, IRS2, FGF9, FRS2, FGF3, FGF6, SOS1, GRB2, PDPK1, PIK3C3, FGF20, FGF23, THEM4, FGFR3, GAB2, AKT2, FLT3LG, PIK3R2, PTPN11, PIK3CB, TLR9, PIK3R1, IGF1, FGF19, TRIB3, PIK3CA, FGF8, FGFR4, PIK3R4, FGF22, FGFR1, IRS1, NRAS, KLB, FGF10, IGF2
Column: 12864_2021_8126_MOESM4_ESM.xlsx-IRS-relatedEventsTrigByIGF1R-IRS-related_events_triggered_by_IGF1R

Genes (42): VTN, PDGFB, ITGA6, TRAPPC4, HSPG2, NRXN1, THBS1, TTR, LAMA5, ITGAV, DDR1, ITGA2, ITGB5, SDC3, DAG1, ACTN1, LAMA2, FGF2, SDC2, LAMA3, ITGB1, PDGFA, CASK, TGFB1, LAMC3, LAMA1, SDC1, LAMB1, ITGB4, LAMC1, DMD, LAMB2, PRKCA, ITGB3, DDR2, LAMA4, SDC4, LAMC2, TNC, NTN4, LAMB3, AGRN
Column: 12864_2021_8126_MOESM4_ESM.xlsx-NonIntegrMembr-ECMinteraction-Non-integrin_membrane-ECM_interactions

Genes (56): ITGB3, COL9A3, LAMA3, NCAN, TNN, TGFB3, ACAN, DAG1, LAMB2, HAPLN1, AGRN, DSPP, LRP4, DCN, ITGAV, ITGA2, LAMA5, HSPG2, ITGAX, ITGB5, COL9A1, MATN3, NCAM1, TNR, FMOD, TNC, LAMA1, ASPN, LAMA2, ITGB6, PTPRS, VCAN, TGFB2, SERPINE1, LUM, TGFB1, ITGA7, ITGA8, COL9A2, BGN, ITGA9, TNXB, IBSP, LAMB1, COMP, LAMA4, BCAN, ITGB1, ITGA2B, SPARC, MUSK, DMP1, MATN4, LAMC1, MATN1, VTN
Column: 12864_2021_8126_MOESM4_ESM.xlsx-ECMproteoglycans-ECM_proteoglycans

Genes (37): CACNB3, COL4A4, CACNB4, ST8SIA2, NCAM1, CACNB1, CACNA1S, CACNA1C, COL9A1, PRNP, COL6A5, CACNB2, COL4A3, COL4A2, COL6A6, COL9A3, NCAN, GFRA1, GFRA2, COL9A2, PSPN, CNTN2, GDNF, GFRA4, COL4A5, ARTN, ST8SIA4, CACNA1G, CACNA1I, NRTN, COL6A1, AGRN, COL6A3, CACNA1H, COL6A2, COL4A1, CACNA1D
Column: 12864_2021_8126_MOESM4_ESM.xlsx-NCAM1interaction-NCAM1_interactions

Genes (67): GGA3, SH3GL1, PTPN2, HRAS, MUC20, PTK2, LAMC3, PIK3R1, LAMC2, CRKL, PTPN11, LAMA4, STAM, SOS1, RAB4A, PTPRJ, TNS3, RANBP9, LAMA1, LAMA3, CRK, LAMB2, EPS15, CBL, RAPGEF1, RAP1A, LAMA2, LAMB3, RAB4B, PIK3CA, HGF, RAP1B, MET, UBA52, TNS4, SH3GL2, UBC, HGFAC, SPINT1, USP8, STAM2, HPN, SH3KBP1, ARF6, ITGA2, PTPN1, KRAS, SHC1, LAMC1, RAC1, SH3GL3, HGS, UBB, GAB1, LAMA5, SRC, LAMB1, ITGA3, RPS27A, GRB2, STAT3, RANBP10, ITGB1, SPINT2, NRAS, LRIG1, DOCK7
Column: 12864_2021_8126_MOESM4_ESM.xlsx-SignalingByMET-Signaling_by_MET

Genes (257): GTPBP2, CD36, ACTN4, F13A1, GNG10, ORM2, PIK3R2, ACTN2, MPL, VCL, SYK, ANXA5, PDGFB, THBS1, GNA15, THPO, PRKCZ, ABHD12, CLEC1B, F8, SERPINA3, FERMT3, GNB5, A1BG, RAB27B, MANF, ENDOD1, VEGFA, DGKI, GNB1, OLA1, APP, RAF1, LGALS3BP, TGFB1, RHOG, RAP1A, LYN, ITGB3, FAM3C, PF4, ACTN1, LCP2, GNB3, CSK, HGF, VAV2, ITPR3, ABCC4, SCG3, SERPINA4, GNG8, FN1, GNG4, EGF, PIK3CG, GNG3, ARRB2, STXBP3, BRPF3, STX4, PIK3CB, F2R, FGB, LHFPL2, FYN, SELENOP, DGKE, HRG, PDPK1, NHLRC2, CALU, SRGN, GNA14, TOR4A, TGFB2, MGLL, GNG12, LCK, PPIA, PDGFA, VEGFD, GRB2, PTK2, SPARC, CD63, LEFTY2, ALB, SYTL4, GNB4, ADRA2B, ARRB1, VWF, TUBA4A, CD9, HSPA5, GNG5, GNA11, RASGRP1, MAPK1, TRPC6, PDPN, GP9, SCCPDH, TRPC7, VAV3, PLEK, GP5, TLN1, PIK3R5, TGFB3, VEGFC, CD109, P2RY12, ORM1, F2RL2, GNA13, PCYOX1L, PRKCG, ADRA2A, PPBP, MAPK3, GNAI1, ITPR1, LAMP2, PTPN1, PRKCE, TEX264, PIK3R6, GNB2, SPP2, SOS1, TIMP1, PIK3CA, ECM1, STXBP2, FCER1G, PRKCH, PRKCA, RAPGEF3, DGKD, HABP4, PECAM1, RARRES2, GAS6, DGKK, GNAT3, GNAQ, CLU, APBB1IP, YWHAZ, CDC42, CRK, CFD, MAGED2, WDR1, SERPINE1, PTPN6, PTPN11, DGKG, TBXA2R, CTSW, A2M, ITGA2B, APLP2, GNG7, F5, F2, ALDOA, PRKCD, ITIH4, MAPK14, TMX3, GP6, CHID1, TF, TAGLN2, ITPR2, PLCG2, SELP, PHACTR2, ABHD6, SOD1, SRC, RAC1, PIK3R1, DGKZ, P2RY1, CALM1, APOH, PIK3R3, TIMP3, APOOL, SERPINF2, PCDH7, ISLR, GNGT2, DGKB, IGF2, APOA1, CFL1, PROS1, BCAR1, RASGRP2, CYRIB, LY6G6F, TMSB4X, DGKH, PLA2G4A, GNG11, AKT1, ITIH3, DAGLB, CLEC3B, GP1BB, GNA12, RHOB, PRKCQ, VAV1, PLG, GNAI2, DGKA, SERPINA1, RAC2, PFN1, DAGLA, VEGFB, GNG13, IGF1, ADRA2C, RHOA, VTI1B, TRPC3, QSOX1, FGG, PSAP, CAP1, SERPING1, RAP1B, TTN, KNG1, GNG2, CDC37L1, FGA, DGKQ, GP1BA, SHC1, AHSG, F2RL3, PRKCB, GNAI3, RAPGEF4, GNGT1, MMRN1, LAT, FLNA, CYB5R1
Column: 12864_2021_8126_MOESM4_ESM.xlsx-PlateletActSignAgr-Platelet_activation_signaling_and_aggregation

Genes (44): COL5A1, COL11A2, COL27A1, COL18A1, COL4A5, COL4A3, COL28A1, COL6A2, COL4A6, COL16A1, COL23A1, COL6A6, COL26A1, COL4A2, COL19A1, COL14A1, COL5A2, COL20A1, COL4A1, COL22A1, COL6A5, COL9A1, COL24A1, COL7A1, COL4A4, COL6A1, COL8A2, COL25A1, COL3A1, COL10A1, COL9A3, COL12A1, COL2A1, COL1A2, COL17A1, COL8A1, COL6A3, COL21A1, COL5A3, COL13A1, COL1A1, COL9A2, COL15A1, COL11A1
Column: 12864_2021_8126_MOESM4_ESM.xlsx-CollagenChainTrim-Collagen_chain_trimerization

Genes (457): TNS4, EPS15, POLR2H, GRB2, ABI2, ATP6V0E2, MAPK1, SPINT1, NRG4, WASF1, STAM, GABRB2, PTPN11, PTK2B, POLR2E, SPP1, ESRP2, IRS1, BDNF, FGFBP3, ELMO2, PTPN12, RANBP10, MAPKAPK2, ATP6V1C2, COL9A1, AXL, RIT1, RICTOR, DNM2, PRKACA, IRS2, FLT4, ESR1, PPP2R5D, LAMC1, SH3KBP1, PIK3CB, GRAP2, PGF, TIAM1, DNM1, PTPN3, ADAM10, SHB, POLR2K, NCKAP1, PTPN6, PTPN1, BAIAP2, PSEN1, ANOS1, NCK1, RALGDS, GTF2F2, PRKCA, AP2B1, CILP, ATP6V0E1, PRKACG, LAMC3, PDGFRA, WASF3, GRIN2B, MAPKAP1, FGF9, CDH5, GRB10, RAC1, VEGFC, LAMC2, MMP9, AP2A2, CDK5, LAMB2, ADAM12, EGF, CYBA, LRIG1, JAK2, THBS4, ITGB1, LAMA5, VEGFB, UBB, PXN, ADORA2A, ELMO1, STAT5B, FGF19, AP2M1, PIK3R3, DNM3, TIAL1, APOE, ROCK2, FER, HSP90AA1, LAMA4, CUL5, SPRED2, POLR2B, ATP6V1H, PTBP1, GABRG3, ATP6V0A4, PAK3, PCSK6, PPP2CB, THBS2, PDGFB, MST1R, TCIRG1, BRAF, FGF16, ATP6V1E1, ATP6V1E2, DIAPH1, SPRY1, NRG1, MAP2K2, RHOA, NCBP2, CTNND1, FLT3, MAP2K1, UBC, KL, PAG1, FLRT3, RPS6KA1, FGF4, PLG, COL6A5, PDGFD, ITPR3, DOCK7, SOCS6, PRKCE, ROCK1, SHC3, DLG4, TGFA, FLT1, COL4A1, NEDD4, NCOR1, HPN, ITGA2, LAMB1, VAV1, PCSK5, AKT2, EPGN, RALA, FGF8, LYN, RALB, HSPB1, ESRP1, DOCK1, CSK, TRIB3, KIT, MAPK14, HRAS, ERBIN, POLR2L, FGFR4, MUC20, NCF1, AP2A1, STAT5A, NGF, PIK3C3, NCSTN, NCKAP1L, TAB2, ATP6V1G1, ITPR2, FRS2, TNS3, PDGFRB, GGA3, RPS6KA5, PDGFA, INS, FYN, IGF2, SH3GL2, POLR2G, GABRB3, PTPN18, STUB1, RASA1, S100B, HBEGF, SHC1, FGFBP2, FGF5, SPRED1, CTNNA1, FGF22, EPN1, PRKCB, SH3GL3, TIA1, TLR9, ABI1, ATP6V0D2, NTF3, CREB1, NRG3, COL6A2, DUSP6, MATK, CBL, PGR, POLR2J, PRKCZ, PPP2CA, PPP2R1B, POLR2I, NTF4, FGF2, PRKCD, ATP6V1G3, POLR2D, ATP6V1A, VEGFD, FGFBP1, HNRNPH1, CTNNB1, LCK, COL6A3, HNRNPF, USP8, MAPK11, POLR2F, ITGAV, PTPRU, ATP6V0D1, FLT3LG, CRKL, CALM1, GTF2F1, PSEN2, GABRG2, SHC2, NTRK1, RNF41, PTPN2, KITLG, DOCK3, HGS, MAPK7, RPS6KA3, ATP6V0B, CDK5R1, VAV3, CLTC, ERBB2, VAV2, ITPR1, PPP2R1A, COL4A2, MEF2A, FGFR1, CYFIP1, MTOR, ITGA3, PLCG1, ERBB3, CXCL12, RAB4B, GALNT3, RIT2, FGFRL1, INSR, HNRNPM, KDR, GFAP, DUSP3, CYBB, GABRQ, CDC42, ADAP1, FES, STAT1, WWP1, JUP, NRG2, THBS3, RPS27A, YAP1, GRAP, ADCYAP1R1, SPRY2, ITGB3, BAX, VEGFA, AKT1, COL6A6, ELK1, PTK6, FGF10, HNRNPA1, FGF23, HGFAC, ATP6V1C1, FGFR3, FGF3, GRB7, AHCYL1, EREG, PIK3CA, CLTA, ATP6V0C, KLB, APH1A, MAPKAPK3, CYFIP2, FGF1, ADAM17, NCF2, STAT6, LAMB3, CSN2, ATP6V1B2, CHEK1, SOS1, ATP6V1D, PTPRO, ITCH, FLRT1, APH1B, YWHAB, ARHGEF7, SPARC, SH3GL1, FURIN, STAT3, MXD4, PLAT, NCF4, ATP6V0A2, COL9A3, MAPK3, NCK2, PIK3R2, ATF1, KIDINS220, MLST8, RAP1B, SPHK1, MKNK1, FGFR2, STMN1, KRAS, LAMA3, NTRK3, SPINT2, CDC37, PSENEN, PTPRJ, ARF6, ERBB4, NRAS, PIK3R4, GABRB1, WWOX, NRP1, PRR5, NOS3, SOCS1, RAPGEF1, DUSP7, MET, NTRK2, SH2D2A, THEM4, SH2B2, WASF2, NELFB, ATP6V1G2, PTPRS, EPS15L1, AKT3, MEMO1, RPS6KA2, BTC, DUSP4, CRK, ATP6AP1, UBA52, CMA1, PDE3B, COL9A2, LAMA1, POLR2C, ATP6V1B1, FGF20, MAP2K5, EGFR, PDGFC, FGF17, GAB2, RANBP9, RAB4A, FGF18, DNAL4, MST1, MAPK12, MEF2C, NCBP1, ATP6V0A1, YES1, FGF6, STAM2, FGF7, POLR2A, PTK2, PAK1, VRK3, PRKACB, TEC, AREG, IGF1R, RBFOX2, COL6A1, SRC, COL4A3, FLRT2, PDPK1, THBS1, IRS4, HGF, LAMA2, FRS3, IGF1, COL4A5, AP2S1, PIK3R1, SH2B3, BRK1, ATP6V1F, BCAR1, GAB1, GABRA1, PAK2, COL4A4, PTPRK, MAPK13, NRP2, ADCYAP1, CAV1, RAP1A
Column: 12864_2021_8126_MOESM4_ESM.xlsx-SignByReceptTyrosinKinases-Signaling_by_Receptor_Tyrosine_Kinases

Paper: PMC8665548 (part 4 of 6)
